Source: Rummagene, which extracts columns of genes from supplementary tables. Genes are given as human symbols even where the study used another organism, and not in the table's order.

Genes (5): FGFR1, FGFR2, HS6ST1, IL6, SOX9
Column: 12931_2022_2193_MOESM1_ESM.doc-2-Unnamed_0
Caption: Human lung sections were obtained from **1**  Additional file 1. Supplementary figures and tables

Paper: PMC9526324
